Source: Rummagene, which extracts columns of genes from supplementary tables. Genes are given as human symbols even where the study used another organism, and not in the table's order.

Genes (325): ABHD10 ABI3 ABI3BP ACOT9 ACP6 ACVR1 ADAMTSL2 ADPRM ADPRS AKAP7 ALDOB ANAPC4 ANG ANXA6 AP2B1 AP5Z1 APPL1 ARHGEF12 ATAD3A ATP11B ATP11C B3GNT5 BCL9 BMAL1 BORA C19orf44 C3AR1 C3orf38 C8orf33 CAMK4 CAND2 CAPZB CARS2 CAV2 CCDC91 CD86 CDA CDAN1 CDC42BPA CDH13 CDK11B CEP19 CFAP418 CHRNA7 CIP2A CISD1 CKAP4 CLASP1 CMC1 CMTM3 COL18A1 COL1A1 COL4A2 COL8A1 COMMD6 COQ3 COQ5 CPT1A CPTP CPXM2 CRCP CRYAA CSF2RA CSNK1G1 CSTB CSTF3 CTBS CTSD CYBRD1 CYFIP1 CYP8B1 DCLK2 DDHD1 DENND10 DERA DGCR6 DGKD DNAAF19 DNAJC11 DNAJC30 DNM1L DPF3 DPP4 DYDC1 DYNLRB2 ECHDC1 ENG EPB41L4A EPC2 ETAA1 EXOC6 FA2H FAABTP FAM133B FAM167A FASTKD1 FBXL5 FHL1 FOXK1 FOXO3 FRRS1L FUBP1 GABRB1 GIPR GNS GOLGA4 GOPC GORAB GPC1 GPHRB GPI GPR174 GPR34 GPR6 GTPBP6 HABP2 HAUS3 HCN2 HDAC2 HIPK3 HMGCS2 HPS1 HTR6 HYPK IFITM10 IFT27 IGSF10 IQCB1 ITGA1 ITGB5 JADE3 JAK1 KBTBD11 KDSR KLF13 KMT2C KRAS KRTCAP3 LAMA2 LAMB1 LAP3 LAS1L LAT2 LCP2 LGALS4 LIN52 LMX1B LPAR5 LRRFIP2 MALT1 MBL2 MBTPS2 MELTF MEX3A MFSD1 MINDY4 MIS18A MLPH MMAA MMACHC MPC2 MRPL30 MRPS18A MTCL3 MTFR2 MTMR9 MTOR MTRFR MVP MYH7 MYOF NALCN NAPG NAXD NCOA7 NCR1 NDEL1 NDFIP2 NDUFA8 NDUFA9 NDUFAF4 NDUFS1 NEDD1 NEU3 NGLY1 NIT2 NLGN1 NLGN4X NOC2L NONO NOX1 NPTX1 NR1D2 NT5C2 NTRK3 NUDT19 OGA OPRM1 ORAI1 OTULIN PALM PBX1 PCBP3 PCDH1 PCNT PCOLCE2 PDE4B PDP2 PER2 PER3 PEX1 PHACTR4 PHB2 PICALM PIGX PKIA PLAC8 PLAU PLBD1 PLEKHS1 PLXNA1 PM20D2 POFUT4 POMK PON2 PPARGC1A PPP6R3 PRIM2 PRL PSMC3IP PYROXD2 R3HDM4 RAD51 RANBP1 RAPGEF1 RAPGEF3 RARS2 RBM11 RBM17 RBPMS REEP5 RFT1 RGL1 RHOJ RLIM RNF113A RNF43 ROPN1L RPF2 RPL18A RPL22L1 RTCB SCAMP2 SDHAF4 SELENON SEPTIN3 SERHL2 SFXN2 SGIP1 SLC25A4 SLC26A4 SLC35F3 SLC37A2 SLC41A3 SLC66A3 SMAP2 SNAP23 SNRPE SNX20 SPAG4 SPARC SPICE1 SRR SSU72 STK38L SUMF1 SYAP1 TADA1 TAF13 TAFA2 TAGLN3 TBC1D5 TBX2 TFAM THOC7 TIPRL TJP1 TMED6 TMEM17 TMEM178B TMEM258 TMEM39B TNFSF15 TNKS2 TNNC1 TOP2A TOR3A TREML2 TRIM8 TRIO TRPC6 TSLIG2 TSPAN2 TST TTBK2 TYRP1 TYW5 UBE2N UBR1 UFL1 UFSP2 UNC5C URB1 USP15 UTP11 VEZT VPS39 VSIG10 VTI1B WDR3 WHAMM WWP2 YAE1 ZFYVE1 ZSWIM5
Column: pone.0177004.s001.xlsx-Sheet1-Gene_name
Caption: birds in the S5 resulted in 417 genes with significantly different expression between groups (**S1 Table**)  Differentially expressed genes.Significantly differentially expressed genes before adjusting for multiple testing when comparing high fearful with low fearful S5 birds. The gene list cut off was set to p (unadjusted) < 0.01 which generated 417 significant genes. Table columns include microarray Probe ID (transcript ID), Ensembl Gene ID, annotated gene names, chromosomal probe position (chromosome and start position in base pairs), log fold change (FC) values, the unadjusted as well as adjusted p-values, overlap with previous studies, and biomaRt gene descriptions.(XLSX)  Click here for additional data file

Paper: PMC5421773
